Gene lists read by software from the paper's tables and supplementary files (Rummagene). Names were converted to human gene symbols, whatever the organism studied; row order is not kept.

Genes (9): PHACTR1, GLUL, SOD2, HP, TCF7L2, HNF1A, ADIPOR1, PCSK9, HMGA1
Column: fendo-09-00002.nxml--Gene
Caption: Many research reports have addressed genetic variants associated with CVD or type **2**  Genes whose variants are commonly associated with both type 2 diabetes mellitus and cardiovascular diseaseAdiponectinADIPOR1ApoECDKN2A/2BCELSR2-PSRC1-SORT1GLULHMGA1HNF1AHPParaoxonasePCSK9PHACTR1SOD2TCF7L2

Paper: PMC5776102
